Paper: PMC7073761
Source: Rummagene, which extracts columns of genes from supplementary tables. Genes are given as human symbols even where the study used another organism, and not in the table's order.

Column: genes-11-00213.nxml--Ensembl_ID; genes-11-00213.nxml--Ensembl_Gene_ID
Caption: Eight genes contained a full-sized LIR sequence while six carried a half-sized LIR sequence (**Table 2**)  Human POTE gene features and domainsPOTEAPOTEBPOTEB2POTEB3POTECPOTEDPOTEEPOTEFPOTEIPOTEJPOTEKPPOTEGPOTEHPOTEM
Genes (13): POTEA, POTEB, POTEB2, POTEB3, POTEC, POTED, POTEE, POTEF, POTEG, POTEH, POTEI, POTEJ, POTEM
